Gene lists read by software from the paper's tables and supplementary files (Rummagene). Names were converted to human gene symbols, whatever the organism studied; row order is not kept.

Genes (5): TRPM8, TRPC1, TRPV1, TRPA1, TRPM5
Column: fphar-07-00058.nxml--TRP_channel_gene

Paper: PMC4811910
